Paper: PMC2235844
Gene lists read by software from the paper's tables and supplementary files (Rummagene). Names were converted to human gene symbols, whatever the organism studied; row order is not kept.

Column: 1471-2148-7-239.nxml--Members
Caption: duplication events within the time window of vertebrates-invertebrates and tetrapods-fishes split (Figure 8, Table **2**)  Summary of the Phylogenetic Analysis of Gene FamiliesERBB2COL1A1IGFBP4ITGB3MYL4Sp2ZNFN1A3-SLC4A1
Genes (51): INHBA INHBC SLC4A3 COL1A2 COL1A1 EGFR SP1 ITGB6 ERBB4 IGFBP3 SLC4A1 IGFBP5 GLI2 SP8 SP4 ERBB3 MYL1 IGFBP1 ITGB7 IGFBP6 DHH IKZF1 ITGB8 SP3 ITGB3 MYL4 IHH INHBB SLC4A10 IGFBP2 GLI1 IKZF4 SP2 ITGB4 IGFBP4 ERBB2 SLC4A2 MYL2 MYL7 COL5A2 IKZF2 GLI3 COL2A1 INHBE IKZF3 MYL6 ITGB5 SLC4A5 SHH COL3A1 SLC4A8

Column: 1471-2148-7-239.nxml--Hsa2
Genes (10): SLC4A3 GLI2 IKZF2 COL3A1 IHH IGFBP2 INHBB ITGB6 ERBB4 MYL1

Column: 1471-2148-7-239.nxml--Hsa7_3
Genes (8): IKZF1 IGFBP1 SLC4A2 EGFR INHBA SHH COL1A2 GLI3

Column: 1471-2148-7-239.nxml--Hsa12
Genes (9): IGFBP6 ERBB3 IKZF4 COL2A1 DHH INHBC ITGB7 GLI1 MYL6

Column: 1471-2148-7-239.nxml--Hsa17
Genes (7): ITGB3 SLC4A1 COL1A1 IKZF3 MYL4 IGFBP4 ERBB2
